Paper: PMC13687786
Source: Rummagene, which extracts columns of genes from supplementary tables. Genes are given as human symbols even where the study used another organism, and not in the table's order.

Column: v1.xml-TABLE_2-Measure; HBM-47-e70658-s005.xlsx-Supplementary_Table_3-Vertebral_Level; HBM-47-e70658-s003.xlsx-Supplementary_Table_4-Vertebral_Level
Genes (6): C4A C2 C7 C5 C6 C3
